Paper: PMC10559929
Source: Rummagene, which extracts columns of genes from supplementary tables. Genes are given as human symbols even where the study used another organism, and not in the table's order.

Column: mmc2.xlsx-Sheet1-Unnamed_1
Caption: Multimedia component 2
Genes (423): PRKCB, HSD17B1, CEBPB, PTGS2, MMP1, ERBB2, PRKCA, MET, SRC, CSNK2B, NFKB1, CYSLTR1, WEE1, TNF, SERPIND1, ESRRB, MT-CO1, MMP12, RXRA, NPPB, EGF, RUVBL2, HTR6, CA14, HK2, CACNB3, DPP4, COL3A1, AADACL2, LCMT2, GRIA2, CA5A, SPP1, HSPA2, PIK3CG, GJA1, PTGDR2, TP53, SELE, MT-CO2, DNMT1, CYP1A1, KCNJ10, RUNX1T1, MAP2K2, GABRB2, HMOX1, KCNJ14, COX6C, FPR1, HTR3A, CACNA1A, GRIN2C, LARS1, EDNRA, CHUK, TPR, IL10, BACE1, AKR1B1, PDE2A, HTR1A, IL2, STK17B, ESR2, KEAP1, THBD, CA2, NKX3-1, CASP9, AKT1, SOAT1, ANXA1, IL6, SLC6A3, CHEK2, ATP5F1A, NR1H4, CCL2, CALM2, ADORA2A, IL1A, PPARA, PDE10A, PLAT, AHSA1, BCL2, PIK3CA, CCNA2, PON1, GABRD, CHRM5, KCNJ1, CRP, ABCB5, NFKB2, CCKAR, PDE5A, E2F2, CA4, TRIM13, ARF1, TOP1, CASP8, COX6B1, KCNH2, AHR, PLA2G1B, MGAM, GABRB3, CACNA1F, HTR1B, OPRL1, PLK1, ABCB1, BCHE, CACNB4, PDE4D, MAPK14, KDR, ATP5F1B, PTPN1, COX7C, E2F1, ADRA1A, KANSL3, NCOA2, RUNX2, IL1B, HSD3B2, CA6, MPO, CA12, ABCC1, CHEK1, GABRP, CA7, FECH, CA3, SHBG, HCK, ALOX5, PRSS1, PDE11A, IFNG, CA1, SCN5A, ADRA2B, PYGM, FFAR4, ESRRA, NR3C1, ACHE, EPHB4, GABRQ, CASP3, COX5B, CHRNA2, GABRA1, DCAF5, GABRE, LARS2, CSNK2A1, RELA, HTR2C, HIBCH, GPBAR1, F3, F7, PTGER3, HSF1, AKR1C1, OPRD1, EIF6, ADRA2A, CYP2C9, GABRG1, CDKN1A, MYC, MAPK10, CDK2, PRKACA, NR1I2, PTGIS, LYN, ADRB1, SERPINE1, PLAU, COX7A1, ACO2, FOS, NR3C2, PCOLCE, CYSLTR2, HSD11B1, SOD1, CAV1, IMPDH2, FAH, CLDN4, CHRNA7, CACNA1D, PSMD3, SLC18A2, AKR1D1, BCAT2, GRIN2A, COX5A, ACACA, PDE4A, TGFB1, GABRB1, SIGMAR1, LY96, DRD2, HDAC2, GRIN2D, KCNJ4, ADRA2C, SOAT2, VEGFA, CXCL10, PPARG, OPRM1, AR, NPEPPS, KCNMA1, CYP1A2, COX8A, GRIN1, RASA1, GABRA3, SCN1A, CES1, ADRA1B, ODC1, DUOX2, HTR1D, HTR2B, RET, ACE, VDR, CYP1B1, PKIA, RORA, HSPB1, MMP3, HRH1, PIK3R1, ABCG2, VCAM1, KCNJ12, UBA1, SULT2B1, KCND3, MTTP, ESR1, TUBA4A, GAPDHS, TRPV1, KCNA5, PTGIR, COL1A1, NOS2, PDE3A, IGF2, ATP1A1, PPARD, DRD3, SLC18A1, HOXA10, NQO2, S100P, PDE4C, PARP1, JAK1, TUBB, HAS2, CHRM2, PDE4B, ATP5F1C, RASSF1, EIF3F, AMY2A, GABRA5, CYP19A1, CLEC4E, ERBB3, TOP2B, GSTP1, ATP1A2, CHRM1, DIO1, DRD4, HSP90AA1, PKM, ABL1, OPRK1, CHRM3, ACP3, CA9, POR, GABRG2, ICAM1, STAT1, GABRG3, CA5B, HSD11B2, NCF1, SLC2A4, CCNB1, TOP2A, ACTB, CACNA1S, CACNB1, KCNK2, COX7B, GABRA6, NMT1, MAP2K1, BAX, CDK1, CYTH2, PTK2B, MAOB, PDGFRA, GABRA4, PPP1CC, RB1, JUN, GABRA2, NOS3, MMP9, CACNB2, LACTBL1, CYP27B1, GRIN3B, GPER1, MAP3K2, KCNJ8, GSK3B, SLC6A2, GSTM2, COMT, CD40LG, PREP, BCR, CDK7, PTGER1, KCNJ11, HTR7, XDH, CHRNA3, CTSD, COX4I1, BCAT1, HTR2A, AURKB, CAMK2G, CXCL11, LCMT1, KIT, AKR1C2, HSPA5, NDUFC2, CCND1, BCL2L1, FLT3, CBR1, ADRA1D, DHFR2, CXCL8, UGT3A1, IRF1, LSS, CDK6, HSD3B1, NR1I3, PTGS1, COX6A2, FABP6, INSR, NFE2L2, MAPK1, CHRM4, RAD51, NFKBIA, P2RY12, SF3B3, SULT1E1, DRD1, CXCL2, PIM1, EGFR, ME2, GRIN2B, SLC6A4, SQLE, ADH1C, ADRB2, HIF1A, PTGDR, MT-CO3, NCOA1, IGFBP3, GRIN3A, GSTM1, SYK, PGR, CYP3A4, GATM, GOT1, SULT2A1, ESRRG, MMP2, KCNJ15, CACNA1C, BIRC5, NQO1, ATP1A3, MIF, ELK1, IMPDH1

Column: mmc6.xlsx-Sheet1-Unnamed_1
Caption: Multimedia component 6
Genes (25): CBR1, BCL2, PARP1, HMOX1, MMP9, PLAU, MIF, SOD1, CXCL10, TOP2A, RELA, MAPK10, ICAM1, CASP3, PIK3CG, CAV1, GSTP1, STAT1, TOP1, CEBPB, DNMT1, IGF2, ABCG2, ANXA1, HCK

Column: mmc4.xlsx-Sheet1-Unnamed_1
Caption: Multimedia component 4
Genes (200): CCNB1, HRH1, ALOX5, ACTB, MAPK10, CTSD, RASA1, GRIN1, CRP, CCNA2, LYN, PIK3R1, COL3A1, CHRNA3, SCN1A, RB1, ERBB3, PDGFRA, MAP2K1, SOD1, ESR2, CHUK, F3, PKM, CXCL2, AHR, JUN, HTR3A, CA9, PLAT, RELA, FOS, NFE2L2, CYP27B1, ACHE, VEGFA, PTGIS, NR3C1, RXRA, PRKCB, NFKB2, CHEK2, NFKB1, XDH, PLK1, ANXA1, ESR1, CDKN1A, TNF, PTGS1, PDE4A, RUNX1T1, BIRC5, BCHE, MAPK1, ABL1, HSF1, P2RY12, AKR1C1, IL1B, ODC1, ERBB2, NOS2, STAT1, F7, ABCC1, E2F2, HSPB1, CDK6, CDK2, TOP2A, CCL2, DNMT1, ICAM1, IL10, BCR, JAK1, GSK3B, PLAU, ADRB1, AR, CAV1, PRSS1, CYP1B1, MAP2K2, CXCL8, HTR1D, HTR2A, HSPA5, IL2, CACNA1A, PTGS2, PRKCA, NCOA2, HIF1A, CACNA1S, PIK3CA, FAH, CYP3A4, CD40LG, SLC6A4, CYP1A1, EGFR, MYC, NFKBIA, MMP9, RET, UBA1, TP53, CYP1A2, HDAC2, IGF2, AKT1, GSTP1, BAX, INSR, WEE1, ADORA2A, ADRB2, SERPINE1, EPHB4, KIT, PON1, GSTM1, SRC, PTK2B, CASP3, CYSLTR1, KEAP1, MT-CO3, RUNX2, EDNRA, MPO, PIK3CG, FECH, COL1A1, HSP90AA1, TGFB1, IL6, CHEK1, PARP1, NPPB, GJA1, DPP4, HCK, SPP1, THBD, HK2, NCF1, IFNG, CASP8, COMT, HMOX1, MMP12, CXCL10, MMP1, BCL2L1, FLT3, CYP19A1, CBR1, ABCG2, PPARG, CHRM3, KDR, SLC6A3, VCAM1, RAD51, PDE5A, IRF1, MAPK14, SELE, CEBPB, MMP2, IGFBP3, E2F1, NQO1, EGF, CASP9, CDK1, NOS3, VDR, TOP1, CYP2C9, OPRM1, TRPV1, MMP3, ABCB1, GRIN2B, IL1A, SYK, MT-CO1, PPARA, MIF, TUBB, PGR, CCND1, ACE, MET, BCL2, DRD2

Column: mmc3.xlsx-Sheet1-Unnamed_1
Caption: Multimedia component 3
Genes (1698): ALDH2, TOLLIP, NOS1, OSM, IGF2, MAPT, ANKRD26, OSBPL9, SAMD9, SLC19A1, IL13, F12, C5, EPAS1, EIF2AK4, KRT8, FOXP1, CARD11, BCHE, BSG, PRF1, ADA, KRAS, TIMP3, CYP1A2, SEMA3F, GDF15, IGFBP7, CTCF, SOCS1, SRF, PNP, CCDC28B, SDC1, CAT, AKT2, TLR9, CXCR2, CDKN2A, PTPN11, FADD, IL2RA, VWF, MUC5B, EGF, NCOA2, SDC3, MTHFR, ZC3H12A, GAPDH, ATAD3C, TKT, WRN, TYMP, ZCCHC17, FOXO3, GSN, GFI1, TRD, RIPK1, CDC42, MMP9, SAA2, AKT1, CYP11A1, LPA, EPX, GC, HOPX, PPARGC1A, CXCL10, CXCR5, CIITA, CFHR3, GGH, SOD2, PTGIS, SFTPA1, BHLHE40, SF3B2, DISP3, NPC2, PGR, IL23R, SMAD4, RARB, VTN, CYBA, TAL1, ERBB3, NR1H2, BIRC3, SCN1A, XBP1, CD5, AGRN, DDR1, PTAFR, SELP, PLA2G5, MKI67, HDAC4, CEACAM3, HYAL2, GLUL, CEACAM6, ENPP2, MYO18B, MECP2, SMC3, MAPKAPK3, CACNA1A, VEGFD, LPP, TLR2, MYOD1, GRB2, ACP1, MSR1, IL4R, UGT1A1, LMNA, MIB2, DDIT3, IKZF3, AHRR, ABCC1, TTC21B, HLA-A, PRKDC, VIPR1, AREG, RSRP1, TTR, DPP9, RTN4, MSH6, COL3A1, HNMT, HSPA5, RSPO1, CTSB, CHIT1, ETS2, SHOC2, C1QC, MXRA8, CCL11, INS, DPYSL5, IL3RA, CCNE1, AKR7A3, RCAN3, CXCL9, IL23A, SQSTM1, SPTAN1, ERCC1, NTRK3, SREBF1, F2R, IREB2, GREM1, AIMP2, SMIM1, HLA-DRB1, WNT4, ACP5, FLCN, LTBP4, TARDBP, SIK1, SLC34A1, ROCK1, MYOM3, AQP1, COL18A1, CASP2, FHIT, LYN, GPRC5A, LAMA3, HDAC9, CD28, SERPINA1, TNFRSF10D, CFHR1, F5, DNM1, PLAU, ITIH4, STAG2, TP53BP2, CFI, RECK, CDKL5, MEN1, A2M, HTR3A, CACNA1S, GLS, ITGB4, IFNA1, SCNN1G, FYN, LGALS1, DOCK8, NME1, E2F2, SFTPC, EP300, SERPINH1, NTF3, WNT3, NLRC4, SETBP1, HDGF, HMBS, SPINK1, MECR, RYR1, ETV6, DAPK1, CYSLTR1, KIF2C, CRBN, DPYD, CDKN1A, SLC22A5, PTGER4, HPS1, IRAK3, PADI6, TLR1, NAT2, WDR19, DNTT, TFAP2A, CD19, MMP7, CASK, ADRB2, NF2, GATA3, PDE4A, PPARA, UNC93B1, TCF3, CRH, SMAD7, IFNLR1, MPO, GSR, FOXO1, EPS15, MCM2, CD22, CFHR5, CYP2A6, CD63, MTAP, IRF5, AQP3, SELL, DNMT3A, KRT14, CALR, MASP2, NPM1, SOS1, RPSA, TRA, POT1, CSF3R, CCR2, RTN4R, FCGR2B, SNIP1, TGFB2, NADK, CD151, IKZF1, EGFR, SCGB1A1, MMP14, AKR1A1, SF3B1, TEK, SLC7A7, NBL1, SYP, NCF1, LDHA, HGF, MXRA5, UCHL1, RHOA, JUP, CBFA2T3, PRDM16, PIN1, ITGAX, GUSB, ADORA2A, CASR, TGFBR2, HADHB, SERPINF2, GJB2, HDAC1, STAT1, SELE, PDCD4, PPBP, LTF, EZH2, FTO, PLEKHG5, GLI1, SCNN1B, PLCG1, RBM5, GNB1, ID1, PKD2, XRCC2, DHRS3, SF3A3, MACF1, APRT, HDAC3, CYP19A1, CTNND1, GFI1B, KMT2C, BDNF, G6PD, WNT5A, PIK3R1, IL2, COL5A1, INSR, SLC6A4, PTK2B, DDOST, XPA, SRP54, PLA2G2F, CDK4, SH2B3, SKI, PRSS2, MMP2, RPL11, CHKA, TNFRSF14, TNC, CD247, FOXP3, TIRAP, HSPA8, NCF4, NOS3, TRB, KRT5, FMR1, NPPB, FANCG, LAPTM5, RAG1, IFNA2, EPCAM, STK11, PPIG, CD40, ELAVL4, DAXX, SCMH1, AURKA, CNOT3, IL18R1, MUC4, F7, GRPR, CCN2, IFT172, IL6ST, NUDC, OPRM1, RARS1, DNAJC21, PRAM1, CD74, TINF2, S100B, LDLR, NCOA3, PALB2, GPX3, NMB, MAP2K4, MFN2, CASP10, ECE1, GRIN2B, RTEL1, BPI, CSF2, RUNX2, SMO, JAG1, FOXA2, CTSD, WRAP73, PDGFB, BRCA2, EPO, KNG1, POMC, CDK6, ORM1, HLA-C, SMAD3, CCNA2, TNFSF10, AOC3, TMPRSS2, IRF8, ESR1, TCF4, PDPK1, CCR3, PTGS1, GATA1, GNAS, PEBP1, AGO2, RPS24, FNDC5, PLA2G2E, ADAM12, COL4A3, ATAD3B, ESR2, IRF2BP2, CEACAM1, EFL1, F8, COL4A2, TAMM41, MAPK8, KCNB1, APOB, MCM7, TET1, COPA, TP53, SMC1A, BCL11A, DSP, FLNA, NRG1, CXCL2, CDH13, RNASE3, SOD3, FPGS, CDKN2C, SERPINE1, S100PBP, TRG, MAOA, AIRIM, RAG2, CHAT, TRPV4, CR1, PRPS1, AKR1B10, TSC1, MET, CAV1, AIFM1, MT-ND2, HLA-DPB1, IFNAR1, E2F3, IRF7, RPS27A, IRS1, SST, MRTFA, TXLNA, MMP1, FOXM1, UBXN11, ALPL, IRF1, TGFB3, SIRT3, ANPEP, VHL, MYCL, BGLAP, NOD2, SZT2, CCND3, TGFA, MOG, NAGLU, MBD4, CXCL1, HPDL, CPT2, CREB1, HABP2, GADD45B, CBFB, LAMA1, CX3CL1, PTEN, MFSD2A, DCN, KRT18, ANGPT1, PTPRC, CDX2, ERBB2, BLNK, IL5, ESM1, KCNN4, CD2, LEP, KMT2A, SDHB, SHH, PDGFRA, SERPINB5, TLE1, PKD1, FCGR3A, PAPPA, RARA, EDNRB, FLI1, CD79A, NOP10, JAK2, RETREG1, BUB1, SFTPA2, TRAF2, VDR, EPHX2, DDX41, CAMP, TLR5, NABP1, DHFR, PMS2, ELOVL1, SRSF2, APC, AHR, CRLF2, EPOR, APAF1, TH, GPC3, CCR7, XRCC6, NTS, MLLT1, DICER1, PLA2G10, MLLT3, PDPN, BMPR1A, YTHDF2, CD81, ALPP, EPRS1, IFI27, MYH7, CCR6, AR, KRT20, DNM1L, TREM2, DNASE1, SPRED1, CD7, THBD, RANBP2, TBX4, PIK3CA, PON1, MT-CO3, AK2, ACKR1, RPL5, TP63, HSPA4, FAS, SNAI2, IL1RN, PIK3CD, XRCC4, GATA4, AZIN2, KL, PI3, TNFRSF11B, IL1B, DNMT3B, SRC, SOX2, AGTR2, CFB, FSCN1, CD226, ERCC4, MUSK, ODC1, TCIRG1, BCL10, SERPINB1, DYNC2H1, NT5E, TYK2, ITGAV, PLK3, REG3A, ACTA1, IGF1, HSPD1, ZMYND10, IL1RAPL2, CLEC12A, BCOR, PRL, PLOD1, RCVRN, GLI2, GATA2, KHDRBS1, PARN, LARS1, BAG1, SIRT1, CSNK1A1, RBP7, TERF1, SLC13A3, FUT4, TNFRSF1B, HFE, CCL20, ABCC3, PDE5A, MTR, MFAP2, TNFRSF9, NR4A1, ABL1, SLC22A12, CD9, PDGFRB, IFNGR1, XIAP, FBN1, ABCC5, CTLA4, NTN1, DUSP1, CLIC4, ASNS, CATSPER4, C11orf65, WASF2, IRF4, DDX5, NBN, GDNF, NKX2-1, BTNL2, HAVCR1, LCK, SLC26A9, ITGAL, CCND1, BDKRB2, CLCNKB, IL37, PRTN3, EFHD2, CYCS, TP73, IL4, STAR, SMARCB1, SAT1, SULT1A3, THBS1, TINAGL1, IFNG, EPHB4, RBM15, ALK, NGFR, CP, ITGB2, CD38, FLT3LG, EIF2AK2, TNFSF11, CNR1, BCR, IL9, RHOB, TNFRSF25, CCL3, SPI1, MT-CYB, MAG, AFP, NOX4, ZEB1, ABCG2, CC2D2A, MECOM, YWHAE, USP7, BPIFB1, CYP27B1, CBS, SLC17A5, CYP1B1, PRODH, BAX, MDM2, CSF1, ARTN, SELENON, SCNN1A, WAS, DGKE, AVP, LGALS3, NDUFS4, GH1, ISG15, BCL2, IRAK1, KCNK3, COL4A5, S100A9, GLI3, HLA-DPA1, BLM, ERCC2, SLPI, GHRL, SUFU, NFKB2, NES, SKP2, OGG1, CYP3A4, SMPD1, ATG7, FASN, ADCYAP1, RASA1, HNF1B, MMP3, TAP1, SOX4, SMN1, COL4A1, ANGPT2, FGL1, TNNT2, MYCBP, WRAP53, OLR1, KDM4C, TLR7, XDH, EDN1, EDNRA, SET, MUL1, RAD21, HIF1A, HCRT, RPS6KB1, MUTYH, ING1, ITGA9, DDX3X, CNR2, TLR3, BIRC5, GATA6, ACAD9, LIF, KAT6A, HSF1, SAMD9L, EIF2AK3, PTK2, BID, POGZ, CRABP2, CD36, TRAF1, PRKAR1A, TACR1, TGFB1, RUNX1, DLL1, CDKN2B, NLRP3, METTL3, PROM1, PLEC, SLC30A2, STRA6, PTGS2, KCNE2, IL15, PICALM, TFPI, CYBB, OCA2, KIF1A, CD24, MBL2, IL11, FAAH, UBA1, FABP1, TNFRSF8, LRRC47, PMAIP1, FOS, HSP90AA1, HBB, ACE2, IL36RN, CSF2RA, GGT1, NIPBL, TUSC1, CFAP57, FASLG, APOA1, ALB, CD47, STIL, LOX, LEPR, MMP8, GAREM2, CXCL8, GRP, DYNLT4, RBP4, CRKL, CPOX, CLSTN1, ILK, SERPINA3, FABP3, GCLC, FBXO42, NR0B2, ERMAP, FGF10, RPS14, VIP, ERRFI1, PML, SYNC, ITCH, SLC2A1, MAPK14, ERG, ABCC4, IL24, NTRK2, PTPRF, MUC1, MAX, HAX1, FBLN5, IGF1R, NTRK1, GLIS2, TF, GRIN1, FARSB, FOXE3, F10, TSC2, IGFBP5, ACE, PLK1, FANCC, TEKT2, TUBB, IL6, SERPINC1, MSLN, CCKBR, YARS1, ADORA2B, HMGCL, NIPAL3, PPIE, ATAD3A, PLA2G7, C5AR1, SEPTIN9, SCGB3A2, WNK1, TGFBR1, SCARB2, MME, PPARG, ASAP3, DNMT1, SLC2A9, TPMT, CEBPE, PPCS, BMPR2, TRAF3, KDM1A, TRIP13, LTA, AGER, TOP1, SLC4A1, NEU1, NPHS2, CCL2, MIF, HTR2A, GPT, ARAF, NR3C1, CCR5, KLRK1, LPAR1, HPRT1, PMP22, NCOR1, ASAH1, CD14, FOXF1, CSF2RB, PTX3, ROBO1, CSMD2, LACTB, NOS2, BMP2, BCL6, HBA1, PRKCB, HTR1D, EPHX1, MB, PCNA, CYP2C9, ATP2A2, RELA, FGFR2, CYP27A1, MAP3K8, PADI1, ANXA1, SPARC, STAT3, IFIH1, ATRX, PLA2G6, KMT2D, VIM, PRKCE, ADCY10, RHD, C3, PF4, MLH1, PDZK1IP1, GPR3, MAPK10, IDH1, CD68, CFAP74, ID3, GJA1, PIK3C2A, CCL4, ATP5IF1, HPX, MEGF6, ADAM28, MAN1C1, IDO1, MEIS1, IL17A, PRKAA1, FBXW7, ADAMTS13, ABCB1, SMAD2, TNFSF12, AQP5, PLAT, HP, FGFR4, CHGA, CDKN3, PLAUR, ANXA5, FGF7, CDA, SOX9, EPHA2, BUB1B, CDH2, NRAS, TNFRSF10A, PTPA, DYNC1H1, NFKB1, ITGB5, LRRC56, ADM, ASS1, MACO1, ATP13A2, CADM1, PDCD1, CYP3A5, MYC, ADA2, ITGA2B, SEMA3B, GADD45G, HRH1, FANCD2, SCYL1, SYK, CS, ADAM10, HSPB1, CCDC40, CASP1, STX12, PDK1, ITGA4, ELANE, NEFL, MAP2K1, FAM13A, FGF2, SFTPD, ACHE, CYP2A13, PRSS1, TIMP2, SCN9A, RIGI, CXCR3, SH3GL1, LBR, STUB1, HK2, CCK, PRKCZ, S100A8, CASP9, BMP7, ATR, HSPG2, HLA-DQA1, STING1, POSTN, SCN2A, LAMC1, USP48, ITGA3, NUP98, CHUK, MMACHC, IKBKB, TUBA1B, BTK, ZBTB16, AFDN, NF1, CHRM3, KIT, MALT1, IL3, YBX1, CYP2E1, U2AF1, C1QA, INPP5E, ECT2, SETD2, ITGA6, EIF4E, HMOX1, MMP13, ENG, XRCC3, HAVCR2, AGTR1, XRCC1, CXCL5, NFKBIA, PARP1, ARG1, MST1, NHLRC2, CCND2, KRT19, RAF1, CR2, TET2, S100A12, RPN1, GYPA, IL12B, CD59, FCN3, PIK3CB, PTPN6, IRF3, RB1, SAA4, SLC11A1, HPGD, TCF21, RAC1, PRKCD, DEFB1, ALDH1A1, TRPV1, LPL, CCNA1, NCAM1, TREM1, DHCR7, BEST4, SNCA, EVC2, FURIN, SAA1, ZAP70, FCGR3B, MARS1, IL18, MBP, PRAME, FLT4, NUMA1, ACY1, APP, MAP2K2, APEX1, CASP8, NMBR, ALDH1A2, ASXL1, IGFBP2, IFT140, CD8A, GJB1, STAT5B, STAT5A, PTCH1, GP1BA, SDHA, RPS6, LAMC2, HLA-G, MYD88, YY1, SDHD, TNNI3, APOH, ADAM17, LPIN1, ITGAM, CMA1, ABCA1, PTGES, TCL1A, TNFRSF1A, KIF1B, CLU, RIOX1, CTRC, STK4, KITLG, JUN, HLA-B, ERCC5, PTHLH, IL12A, HNRNPA2B1, E2F1, CD34, STAT2, NCF2, DNAH8, MX1, HPCAL4, PROCR, ERCC6, FGFR1, BCL2L11, PRKN, ROBO4, CFTR, FGF23, EPHA8, TFPI2, F2RL1, TNFSF13B, LAMA2, SLC45A1, AMBP, ENO2, VEGFC, TG, TOP2A, MPL, NSMCE3, CTSL, BCL2L1, IFNB1, TAP2, FBLIM1, CYP4B1, DVL1, GZMB, PRDX1, F9, EHMT2, TTN, AKR1C1, FOXA1, LCAT, CDC25A, UROD, TICAM1, COL1A1, HBG2, CDK5, MGMT, MT-CO1, HNRNPH1, LDLRAP1, EIF2B3, NUP214, GSK3B, ELN, CCL22, YAP1, DES, CCNH, MT-ND1, RINT1, ERCC6L2, CFH, TRPC6, VCAM1, B2M, COL1A2, ALOX5, NGF, GSTT1, NOTCH1, PTCH2, LIPA, SLC1A3, USF2, BIRC2, TRAF4, GALE, THY1, NKX2-5, IGFBP3, CD33, CDK12, NRP1, HCK, MAPK3, CTSG, IL1A, F2RL3, HOXA9, SPP1, FHL3, CD163, HLA-DQB1, NINJ1, STAT4, TBX5, POU5F1, NSD1, EXO1, C4B, IL18BP, TSPO, CCL5, PPOX, PLA2G4A, CREBBP, CD80, STIM1, ITGB3, BAP1, NNMT, SCARB1, WWOX, ADIPOQ, FIP1L1, GAST, LAMB3, IL6R, GSTP1, CHRNA3, ACTC1, DIABLO, NPHP4, CEACAM5, KLF6, BRCA1, FGF1, UBA7, PPT1, CXCR1, DKK3, CCN1, ZMPSTE24, TBX1, KRT7, VEGFA, PIK3R3, CEBPB, CUL1, C4A, LCN2, ALAD, CLEC7A, XPC, SPEN, SLC6A3, CDKN1B, NHP2, AFF4, ZSWIM5, ITGB1, CHI3L1, P2RX7, IL7R, FLG, TBL1XR1, KIR3DL1, HBEGF, GFAP, F2, CALCRL, XRCC5, NQO1, PGF, TGM2, STMN1, BMP4, DMBT1, TRMU, EIF4EBP1, DEK, ERN1, PBX1, NCOR2, KEAP1, THPO, RUNX3, LRRC41, CRP, GADD45A, CBR1, HRAS, HMGB1, SCN11A, ACTB, ROS1, ADORA1, ACVRL1, CXCL12, GBA1, IL33, BRD4, MSH2, CYP2B6, DLK1, PLG, SLC9A1, JAK3, PKM, LEF1, HDAC6, XPO1, CYP2D6, SKP1, WEE1, PLA2G2A, DEFB4A, MCL1, ATF3, ST3GAL3, ABCC2, PXN, COL2A1, MST1R, TNFRSF10B, ABCA3, ZEB2, SSTR2, TIMP1, LRP2, RPS19, MEFV, CISH, CDKN1C, CSF3, MYCN, CCL18, VDAC1, CIROZ, CD44, ITGA5, CDK2, IL2RB, SBDS, C1QB, ADRB1, DPP4, PIK3CG, CASP3, APOL1, CEACAM7, TAC1, F3, FGFR3, CD4, NAMPT, RACK1, TNFSF4, NPC1, CD209, ENO1, CSF1R, CCR4, FGB, SOX17, SFTPB, CTNNB1, USP18, CCL17, ICOSLG, DDB2, TSLP, IL16, PADI4, BECN1, MRC1, MMP10, RAD51, DKC1, PIGA, PIK3R2, CDH5, FANCA, BAD, CD82, TYMS, SMARCA4, SLC9A3, SERINC2, MTOR, MUC16, CCNO, CASP7, DRD2, ASCL1, RPL22, IL10, NMNAT1, SOCS3, MUC5AC, RET, LATS2, PLCH2, SELPLG, P3H1, CALB2, RBM6, SLC25A33, GSTM1, FN1, GAL, MYLK, RAD54L, GPX1, ARID1A, TUBA1A, BMI1, RXRA, GSTM3, EPHB2, CD55, CTNNBIP1, PKHD1, MMP12, RYR2, MYB, CD274, HMGB4, JAK1, FAH, FCGR1A, ANXA2, LAMA5, PAX5, SHC1, WT1, AFF1, SP1, S100A4, BMP6, ACTA2, COMT, ALOX5AP, IGH, PECAM1, PDGFA, TNF, ITGA2, CD86, PRKCA, CHEK2, ATP11A, CBL, SNAI1, UQCRH, ATP7B, DMD, BSCL2, CDH1, MPZ, TRIT1, FLT1, TLR4, CALCA, IL22, HMGA2, BPIFA1, TGIF1, MYH11, TFRC, CCN4, EDN2, TNFRSF4, B3GALT6, FLT3, IL33R, HDAC2, MAST2, USP8, KDR, KLF4, PRKCI, FECH, CYP2C19, EZR, IL7, TBK1, TGM6, H2AC18, CYP1A1, STX1A, IGHMBP2, AQP4, PPP2R1A, CA9, CASZ1, APBB1, CX3CR1, GLA, HMGCR, RETN, CFLAR, FGA, FLNB, CCNB1, NOTCH3, GCLM, HAMP, CDCP1, KNCN, IKBKG, RXRB, CKB, WDR35, TWIST1, CLEC4M, AIF1, AGT, YRDC, NFE2L2, ICAM1, STN1, HSPA1A, STPG1, LBP, EGR1, TUG1, ABCB4, IL12RB1, CD40LG, MLF1, ETS1, MAPK1, EWSR1, C1S, IDH2, ZNF384, STAT6, AXL, HADHA, SOD1, TRAF6, ERBB4, PTPN22, CXCR4, TERT, RUNX1T1, PARK7, POLG, NPY, NPPA, PRKG1, TXN, AKT3, TIE1, LIG4, APOE, ALDOA, SGK1, FCGR2A, FARSA, IGFBP1, CHEK1, TNFAIP3, TJP1, BAK1, DROSHA, CEBPA, IL1R1, KLF2, RLF, P2RY12, NARS1, CDC25C, CD46, ATM, CDK1, MUC7, CST3, BRAF, CCR1, UMOD, DPAGT1, REN
